Paper: PMC10631804
Source: Rummagene, which extracts columns of genes from supplementary tables. Genes are given as human symbols even where the study used another organism, and not in the table's order.

Column: sxad060.nxml--Gene_symbol
Caption: Takyon SYBR Master Mix (Eurogentec), 100 nM of specific primers, using previously published sequences44 (**Table 1**)  Primer sequences used for equine MSC characterizationCD90CD29CD44CD105CD34CD45CD79αGAPDH
Genes (6): CD34, CD44, GAPDH, ITGB1, PTPRC, THY1
